Source: Rummagene, which extracts columns of genes from supplementary tables. Genes are given as human symbols even where the study used another organism, and not in the table's order.

Genes (14): CCND1, CDK6, DUSP6, EED, ESM1, EZH1, EZH2, FGFR2, ISG15, KLK6, KLK8, KRT17, RBPJ, TGM2
Column: 41419_2020_3028_MOESM1_ESM.doc-2-Gene_name
Caption: plaque lesions during the progression period and did not undergo systematic treatment at least **1**  Supplementary Figure Legends

Paper: PMC7532974
